Paper: PMC13581598 (part 11 of 15)
Gene lists read by software from the paper's tables and supplementary files (Rummagene). Names were converted to human gene symbols, whatever the organism studied; row order is not kept.

Column: 41586_2026_10877_MOESM15_ESM.xlsx-18mo_-_CDM4-Unnamed_70
Genes (234): ACTN2, ADGRB3, ADGRV1, AEBP2, AFF4, AHCYL2, AKAP6, AKT3, ANK2, ANKRD17, ANKRD28, APC, ARHGAP26, ARHGEF3, ARID4B, ARIH1, ASTN2, ASXL1, BBS9, BCKDHB, BCL6, BHLHE40, BICD1, BMPR1B, C8orf34, CADM1, CADPS, CAMK2D, CARMIL1, CASK, CCDC80, CCNH, CEP85L, CHSY3, CLSTN2, COLEC12, CPEB2, CPEB4, CRISPLD1, CROCC, CTNNA2, CTNND2, DAAM1, DCLK1, DCLK2, DENND1A, DENND4A, DIP2B, DLG1, DLG2, DLGAP1, DOCK3, DOCK4, DOCK7, DPF3, DPP10, DST, DTNA, EFTUD2, EHBP1, ELP4, EPHA5, EPHB1, ERBIN, ERC1, ETV6, EXOC4, FBXL17, FBXL7, FBXO32, FHIT, FMN2, FMNL2, FRMD5, FUT9, FYN, GALM, GEM, GLIS3, GOLGA4, GPC5, GPC6, GPHN, GPM6A, GPR158, HSPH1, IFRD1, IMMP2L, INTS6, IRS2, ITPR2, KAZN, KCTD16, KDM4C, KMT2C, LARGE1, LPP, LRBA, LRP1B, LRRC23, LSAMP, LTBP1, LYST, MACF1, MAGI2, MAML2, MAN1C1, MAN2A1, MAP3K14, MAP3K5, MAPK10, MAPRE2, MAST4, MBD5, MDGA2, MED13L, MEIS2, MKLN1, MRNIP, MT-ATP6, MT-CYB, MT-ND1, MT-ND2, MT-ND3, MT-ND4, MT-ND4L, MT-ND5, MT-ND6, NAALADL2, NAMPT, NAV2, NAV3, NCKAP5, NCOA1, NEBL, NEGR1, NFAT5, NFIA, NKAIN3, NLGN1, NPAS3, NRG3, NRXN1, NTM, NUFIP2, OSBPL6, PARD3, PARD3B, PCDH9, PCSK5, PDE3A, PDE4B, PIK3R3, PITPNC1, PLEKHA5, PLPP1, POLR2A, PPFIA2, PPP1R9A, PPP2R2B, PPP3CA, PREX2, PRKCA, PRKD1, PRKG1, PRKN, PRUNE2, PSD3, PTPRG, PTPRK, QKI, RAB11A, RABGAP1L, RAD51B, RANBP3L, RASGEF1B, RBPMS, REV3L, RFX3, RFX4, RGS6, RIGI, RNF19A, ROBO2, RORA, SAMD4A, SCAPER, SCN1A, SESN1, SIK3, SLC1A2, SLC1A3, SLC2A3, SLC38A2, SLC60A2, SMYD3, SNX32, SORBS1, SOX5, SOX6, SPIDR, SPIRE1, SSBP2, STAT3, STK3, TANC2, TBC1D5, TENM4, TEX14, TLE4, TMEM135, TMEM232, TMTC2, TNC, TNIK, TNRC6A, TPST1, TRIO, TRPS1, TSC22D2, TTC28, UBR1, UBR5, WDFY3, WDPCP, WSB1, WWOX, XPR1, ZBTB20, ZFAND3, ZHX2, ZHX3, ZNF385D, ZSWIM6

Column: 41586_2026_10877_MOESM15_ESM.xlsx-18mo_-_CDM4-Unnamed_78
Genes (248): ACAT2, ACTB, ACTN1, AEBP1, AGT, ANOS1, ANXA1, AP1S2, APLP2, APOE, AQP4, ARRDC4, ATF3, ATP1B1, ATP1B2, ATP1B3, ATP6AP2, ATP6V0C, B2M, BAALC, BCAN, BST2, BTG2, C6orf62, CA2, CBR1, CCL2, CCN1, CD44, CD59, CD63, CD81, CD99, CDK2AP1, CDO1, CEBPD, CFI, CFL1, CHI3L2, CLIC4, CLU, CNN3, COLGALT2, CRISPLD1, CRYAB, CST3, CSTB, CTSB, CTSH, CXCL14, CYP51A1, DBI, DDIT3, DKK3, DNAJB1, DNER, DPP10, DPYSL2, DST, DUSP1, EDNRB, EFEMP1, EGR1, EGR2, ELL2, ELN, ELOVL5, EMP1, EMP3, ENHO, EPHA5, ERI2, EZR, F3, FABP7, FAM181A, FAM181B, FAM3C, FBXO2, FEZ1, FOS, FOSB, GABARAPL2, GADD45A, GADD45B, GALNT10, GALNT15, GAP43, GAR1, GBP2, GFAP, GJA1, GLUL, GNAI2, GNG12, GPC5, GPRC5B, GUCY1A1, HACD3, HEPN1, HES1, HIGD1A, HLA-A, HLA-B, HLA-C, HLA-E, HMGCR, HMGCS1, HOMER1, HOPX, HSD17B12, HSP90AA1, HSP90B1, HSPA5, HSPA8, HTRA1, ID1, ID3, ID4, IDI1, IER2, IFITM2, IFITM3, IGFBP7, INSIG1, ITGAV, ITM2B, ITM2C, JUN, JUNB, JUND, KLF6, KTN1, LAMP1, LAMP2, LAP3, LDLR, LGALS3, LMO2, LRIG1, MAFF, MAN1C1, MAP1B, MARCKS, MCL1, METRN, MFHAS1, MGST3, MPC1, MRPS6, MSMO1, NAMPT, NCAN, NDUFA11, NENF, NFATC2, NFKBIA, NPC2, NPNT, NR4A1, NR4A2, NR4A3, NRP2, NTRK2, NUDT4, OGFRL1, OSGIN2, PCSK1N, PDLIM3, PEBP1, PFKFB2, PFKFB3, PLAAT4, PMP2, PNRC1, PPFIA1, PPP1R15A, PRCP, PRDX1, PRDX6, PROS1, PRPS1, PRRX1, PSAP, PSMB5, PTGDS, PTTG1IP, RAB31, RCAN1, RDH10, RFX4, RGMA, RHOB, RNASEK, RNF19A, S100A10, S100A13, S100A6, S100B, SAMD4A, SARAF, SAT1, SCD, SCG2, SCRG1, SEC11C, SELENOM, SEMA5A, SERF2, SERINC1, SERPINA3, SERPINE2, SGK1, SKP1, SLC16A9, SLCO3A1, SNX10, SOCS3, SOD1, SOD2, SOX9, SPARC, SPARCL1, SPRY2, SQLE, SYNM, SYT11, TCIM, THBS1, TIMP1, TIMP2, TIMP3, TIPARP, TLE4, TMBIM6, TMED10, TMEM164, TNC, TPST1, TSC22D4, TSPAN3, UBB, VCAM1, VIM, YBX3, ZFP36, ZFP36L2, ZNF106

Column: 41586_2026_10877_MOESM15_ESM.xlsx-18mo_-_CDM4-Unnamed_86
Genes (412): ABCA1, ABHD6, ABTB3, ACO2, ACYP2, ADAM22, ADAMTS1, ADAMTS12, ADAMTS9, ADGRB3, ADGRL3, ADGRV1, ADM, AGT, AHCYL2, AKAP13, ALCAM, ALG14, ALK, AMPD3, ANGPT1, ANK2, ANO6, ANTXR1, ANXA2, APBB2, APC, AQP1, ARHGAP26, ARHGAP29, ARHGEF4, ARIH1, ARL15, ARL6IP1, ARNT2, ASTN2, ATP1A2, ATP2A2, ATRNL1, BCKDHB, BCL2, BSCL2, CACHD1, CACNB2, CADPS2, CCDC102B, CCDC80, CCDC85A, CCNYL1, CD81, CD99, CDC42EP4, CDH2, CDH20, CDH6, CDK14, CEP126, CNTN1, COL5A3, COLEC12, COLGALT2, COTL1, CP, CPE, CPEB2, CRACD, CRIM1, CROCC, CSRNP3, CSRP1, CTNND2, CTSD, CTSH, DDIT4L, DENND2A, DENND4A, DGKG, DGKI, DIPK2A, DKK3, DLGAP1, DMD, DOCK10, DOCK3, DOK5, DOK6, DST, DTNA, ECPAS, EDNRB, EFEMP1, EFR3B, ELF2, ELN, ELOVL5, EMP1, ENOX1, ENPP2, ENPP5, EPAS1, EPB41L5, EPCIP, ERBB4, ERC1, ERO1B, ERRFI1, ESD, ESYT2, FAM107A, FAM135A, FAM171B, FAM181B, FARP1, FAT1, FAT3, FAT4, FBN2, FBXL17, FBXL7, FBXO2, FIGN, FMN2, FMNL2, FNBP1, FNDC3B, FOSB, FOXP1, FREM1, FRMD5, FUT9, FZD3, GABARAPL2, GABBR2, GALNT17, GAREM1, GAS7, GATM, GBE1, GCLM, GLG1, GLIS3, GLUD1, GOLGA8B, GOLM2, GPRC5B, GRAMD2B, GRSF1, GSN, GULP1, HEATR5A, HILPDA, HPSE2, HSF4, HSPA1A, HSPB8, ID1, ID4, IFI27L1, IFI27L2, IFRD1, IGFBP7, INTS6, ITM2B, ITPKB, ITPR1, ITSN1, JAM2, JAZF1, JDP2, KIAA0930, KIAA1217, KIF13A, KIF13B, KIF21A, KITLG, KLF4, KLHL13, KREMEN1, L3MBTL4, LAMA1, LAMA2, LAMA4, LDLRAD4, LGALS3, LGI1, LGR4, LHFPL6, LIFR, LMCD1, LMNA, LRP1B, LRRC4C, LRRN3, LRRTM4, LYN, MACF1, MACROD2, MAN1A1, MAP3K8, MAP4, MAPK10, MAPK4, MARCHF3, MARCKS, MATN2, MBOAT2, MEGF10, MEGF9, MFSD11, MGLL, MGST1, MID1, MOB1B, MRPS6, MRTFA, MSI2, MSN, MYLIP, MYO10, MYO16, MYRIP, NALF1, NAV1, NAV3, NBEA, NEBL, NELL2, NEO1, NFATC2, NHS, NHSL1, NMB, NOS1AP, NPAS2, NR6A1, NRG3, NRP1, NTRK2, NTRK3, NUFIP2, OPHN1, OSBPL6, OSBPL9, P3H2, PACRG, PALLD, PARD3, PARD3B, PATJ, PAX3, PCDH10, PCDH7, PCSK5, PDE4DIP, PDIA3, PDLIM3, PDLIM5, PDZD2, PDZRN3, PEBP4, PELI1, PFKFB3, PHLPP1, PIR, PITPNC1, PKM, PLAGL1, PLCB1, PLCB4, PLCH1, PLEKHA5, PLEKHB1, PLEKHG1, PLOD2, PLPP1, PLSCR4, PLXDC2, PLXNA2, POLG2, PPP2R2B, PRICKLE2, PRKD1, PRKN, PRNP, PSAP, PSAT1, PTPRG, PTPRM, RAB11A, RABGEF1, RALGPS2, RASD1, RASSF9, RCAN1, RCAN2, RETREG1, RFX2, RFX3, RFX4, RGL1, RGS20, RHOJ, RIPK1, RNF182, RNF217, ROBO1, ROCK2, RORA, RPE65, RPS6KA2, RSPO2, RTN3, RUFY3, RYR3, S100B, SDC2, SEMA4A, SEMA6D, SERPINE2, SERPINI1, SESN1, SGK3, SH3PXD2B, SHISA9, SIPA1L1, SIPA1L2, SIPA1L3, SLC10A7, SLC20A1, SLC20A2, SLC38A1, SLC38A2, SLC39A11, SLC39A12, SLC44A1, SLC4A4, SLC5A3, SLC7A11, SLCO3A1, SLIT2, SLMAP, SMARCA1, SOD1, SORBS1, SOS2, SOX5, SOX6, SPARCL1, SPON1, SQSTM1, SRGAP3, ST6GALNAC3, ST6GALNAC5, ST8SIA1, STARD13, STRIP2, STXBP5L, SUPT3H, SYNE2, SYNM, TAX1BP1, TBL1XR1, TCF7L2, TECR, TENT5A, TESK2, TET2, TEX9, TFDP2, TGFB2, THRB, TIMP3, TIPARP, TJP1, TLE4, TLN2, TMOD1, TNFRSF11B, TPD52L1, TPI1, TRAK2, TRMT11, TRPM3, TRPS1, TSHZ2, TTLL7, UBB, UBR1, UBR3, UCHL1, UGCG, UGDH, UNC5C, VAT1L, VEGFC, VMP1, WDFY2, WDR49, WLS, WWTR1, XPR1, YAP1, ZFHX3, ZFHX4, ZFPM2, ZIC1, ZIC2, ZIC4, ZNF521, ZNF608, ZNRF3, ZSWIM6

Column: 41586_2026_10877_MOESM15_ESM.xlsx-18mo_-_APM-Unnamed_6
Genes (424): ACTG1, ACYP1, AK6, ALYREF, ANAPC11, ANP32A, ANP32B, ANP32E, ANXA5, AP2S1, ARL3, ARL6IP1, ARL6IP4, ARPC5L, ARPP19, ASRGL1, ATP5F1C, ATP5F1D, ATP5F1E, ATP5IF1, ATP5MC1, ATP5MC3, ATP5MF, ATP5MG, ATP5MK, ATP5PD, ATP5PF, ATP5PO, ATP6V0B, ATP6V1G1, AURKAIP1, B2M, BACC1, BAG1, BANF1, BEX1, BEX3, BIRC5, BLVRB, BRI3, BTF3L4, BTG3, C11orf58, C12orf57, C19orf53, CACYBP, CALM1, CALM2, CALM3, CBX3, CCNI, CCT2, CCT4, CCT5, CCT6A, CDK1, CDKN1A, CDKN2C, CDKN2D, CDKN3, CENPF, CENPX, CHCHD2, CIAO2B, CKAP2, CKB, CKLF, CKS1B, CKS2, CLIC1, CLTA, CMC2, COA4, COMMD4, COPRS, COX20, COX5A, COX5B, COX6A1, COX6C, COX7A2, COX7B, COX8A, CRYAB, CSRP2, CSTB, DCTN3, DCXR, DDAH2, DDIT3, DDT, DDX39A, DEK, DGUOK, DNAJC8, DTYMK, DUT, DYNLL1, DYNLT1, DYNLT2B, EDF1, EEF1AKMT2, EEF1B2, EEF1D, EID1, EIF1, EIF2S2, EIF3K, EIF5A, ELOC, EMC6, ENY2, ERH, EXOSC8, FAU, FBXL5, FIBP, FMC1, FTH1, FTL, FUS, GADD45GIP1, GAMT, GAPDH, GGH, GLRX5, GMNN, GNG10, GNG5, GPX4, GSTP1, GTF2A2, GTF3C6, H1-10, H2AX, H2AZ1, H2AZ2, H3-3A, H4C3, HEBP1, HIKESHI, HINT1, HINT2, HMGB1, HMGB2, HMGB3, HMGN1, HMGN2, HMGN3, HNRNPA1, HNRNPA2B1, HNRNPA3, HNRNPAB, HNRNPD, HNRNPDL, HNRNPH3, HRAS, HSBP1, HSP90AA1, HSP90AB1, HSP90B1, HSPA8, HSPD1, HSPE1, IFT25, ILF2, ISCU, ITGAE, ITGB1BP1, JPT1, JUND, KPNA2, KRT10, KRTCAP2, LAMTOR4, LDHB, LGALS1, LSM2, LSM3, LSM4, LSM5, MACROH2A1, MAD2L1, MAD2L2, MAP1LC3B, MAZ, MDH1, MEA1, METTL5, MICOS10, MIF, MORF4L1, MPC2, MRPL14, MRPL18, MRPL27, MRPL51, MRPS21, MRPS24, MRPS34, MRPS6, MT2A, MYL12B, MYL6, MZT2B, NAA38, NDUFA11, NDUFA12, NDUFA13, NDUFA2, NDUFA6, NDUFAB1, NDUFAF8, NDUFB10, NDUFB11, NDUFB4, NDUFB6, NDUFB9, NDUFC1, NDUFC2, NDUFS5, NDUFS6, NEDD8, NENF, NME1, NME2, NME4, NPM1, NQO1, NUCB2, NUCKS1, NUCLEOLIN, NUDC, NUDCD2, NUDT1, NUPR1, NUSAP1, OAZ1, PA2G4, PAFAH1B3, PBK, PCLAF, PCNA, PDAP1, PDCD5, PFDN2, PFN1, PGK1, PHPT1, PIH1D1, PIN1, POLR2F, POLR2I, POLR2K, POMP, PPIA, PPM1G, PPP1R14B, PRC1, PRDX2, PRDX3, PRELID1, PRTFDC1, PSIP1, PSMA2, PSMA3, PSMA6, PSMA7, PSMB1, PSMB3, PSMB5, PSMB6, PSMC3, PSMD8, PSMD9, PSME2, PSMG2, PTGES3, PTMA, PTMS, PTP4A2, PTTG1, RACK1, RAD23A, RAN, RANBP1, RBIS, RBM8A, RBX1, RHEB, RHOA, RPA3, RPL12, RPL13, RPL14, RPL15, RPL18A, RPL19, RPL21, RPL22L1, RPL26, RPL27, RPL28, RPL30, RPL32, RPL35, RPL35A, RPL36, RPL36A, RPL36AL, RPL39, RPL41, RPL8, RPL9, RPLP0, RPLP1, RPLP2, RPP21, RPS12, RPS13, RPS15, RPS15A, RPS16, RPS17, RPS18, RPS19, RPS19BP1, RPS2, RPS21, RPS26, RPS27, RPS27L, RPS28, RPS29, RPS3, RPS3A, RPS4Y1, RPS5, RPS6, RPS7, RPSA, RTRAF, S100A10, SAE1, SAP18, SAP30, SCOC, SEC11A, SEC61B, SEC61G, SEM1, SERF2, SET, SF3B5, SF3B6, SH3BGRL3, SIVA1, SLC25A3, SLC3A2, SMC4, SNF8, SNRPB, SNRPC, SNRPD1, SNRPD2, SNRPE, SNRPF, SNRPG, SNU13, SPCS1, SPCS2, SQSTM1, SRP9, SRSF9, SSB, STMN1, SUMO1, SUMO2, TAGLN2, TALDO1, TBCB, TIMM10, TIMM13, TKT, TMA7, TMEM106C, TMEM147, TMEM14B, TMEM14C, TMEM160, TMSB10, TOMM22, TOMM5, TOP2A, TPI1, TRAPPC2L, TRAPPC4, TRIR, TRMT112, TUBA1A, TUBA1B, TUBB, TUBB4B, TXN, TXNDC17, TYMS, UBA52, UBC, UBE2C, UBE2I, UBE2M, UBE2S, UBE2T, UBE2V2, UBL5, UQCC2, UQCRH, UQCRQ, VAMP2, VAPA, VDAC1, VDAC2, YBX1, ZNF706

Column: 41586_2026_10877_MOESM15_ESM.xlsx-18mo_-_APM-Unnamed_14
Genes (556): ABHD2, ABRACL, ABTB2, ACAT2, ACLY, ACOT13, ACSL3, ACTB, ACTN1, ACTR2, ACTR3, ADAM32, ADAM9, ADCY8, ADIPOR2, AEBP2, AGO3, AGPAT5, AKAP6, AKAP9, AKIRIN1, ALK, ANXA1, ANXA5, AP1S1, AP2B1, AP2M1, AP3M1, APLP2, ARAP2, ARF3, ARHGAP20, ARHGAP21, ARID5B, ARPC2, ARPC5, ARPC5L, ASAP1, ASXL1, ATAD3A, ATF3, ATF4, ATP2B1, ATP5MC1, ATP6V0B, ATP6V1D, ATXN1, AVEN, BACH1, BAX, BBLN, BEX1, BHLHE40, BLOC1S2, BZW1, C11orf96, C1QBP, C6orf62, CA2, CADM2, CALD1, CALM1, CALR, CALU, CAMK2D, CAMK2N1, CAMK4, CANX, CAPN2, CBR4, CBX3, CCDC80, CCDC82, CCN1, CCND2, CCT2, CCT4, CCT5, CD164, CD44, CD59, CD63, CDH2, CEP57, CERT1, CHD1, CHL1, CHLSN, CHST7, CLIC1, CLIP1, CLTA, CLTC, CNKSR3, CNN3, CNP, COL4A2, COPZ1, COTL1, CPE, CPNE4, CPNE8, CREB5, CRIM1, CRY1, CSMD2, CSNK2A1, CSNK2B, CSPP1, CTH, CTNNAL1, CTSB, CTTN, CYP51A1, DBI, DCLK1, DDR1, DDX3X, DDX5, DEGS1, DENND5A, DHCR24, DIRAS3, DLC1, DNAJB1, DNM1L, DNM3, DPP6, DRAP1, DSEL, ECI2, EEA1, EEF1A1, EEF1B2, EEF2, EGR2, EIF1, EIF1AX, EIF2AK3, EIF3A, EIF4A1, EIF4G2, EIF4H, EIF5, ELF1, ELP1, EMP3, ENAH, ENO1, ENSA, EPN2, ERCC1, ERI2, EYA4, FADS2, FAM171B, FAM184B, FBXL17, FDFT1, FDPS, FGFBP3, FHL1, FIBP, FJX1, FLOT1, FNIP1, FOS, FOSB, FRMD5, FRYL, GAD1, GALNT13, GAP43, GJA1, GLIPR2, GLRX3, GLTP, GNB1, GNB2, GNB4, GNG11, GNG12, GNG5, GNPDA1, GRIA4, GRIN2A, GSK3B, GSPT1, GSTO2, HADHB, HAP1, HDGF, HECTD2, HERC4, HIF1A, HIVEP3, HMGCR, HMGCS1, HNRNPA3, HNRNPF, HNRNPR, HOMER1, HOPX, HSD17B12, HSP90AB1, HSP90B1, HSPA5, HSPA9, IARS1, IDI1, IDS, IGF2BP2, IGFBP2, IGFBP7, IL12RB2, IPO7, ITGA7, ITGAV, ITGB1, ITGB8, ITPR2, ITPRID2, JMY, JUN, KCNMA1, KHDRBS1, KHSRP, KIAA0319L, KIF1B, KIF21A, KIF5B, KLF6, KLHL4, KPNA4, LAMB4, LAMC1, LAPTM4B, LBH, LDLRAD3, LGALS1, LHFPL2, LHFPL6, LIMA1, LIMS1, LMAN2, LMNA, LMTK1, LONRF2, LRIF1, LRP1B, LSM1, LSM10, MAFF, MANF, MAP1B, MAP4K3, MBNL1, MCL1, MCRIP1, MDM2, MICU1, MLEC, MLF2, MRNIP, MRPL19, MRPS16, MRPS23, MRPS25, MRPS34, MRPS6, MRTFA, MSH6, MSMO1, MSN, MT-ATP8, MT-ND6, MTAP, MTDH, MTHFD2L, MTPN, MTUS2, MYDGF, MYL12B, MYO16, NAALADL2, NDUFS5, NDUFV2, NEDD9, NES, NFATC2, NFE2L2, NHP2, NIM1K, NIPA2, NLGN1, NLN, NMB, NME1, NME2, NME4, NOVA1, NPTN, NR4A1, NRBF2, NRCAM, NRP2, NUCLEOLIN, NUTF2, ODC1, OSBPL8, P4HB, PAICS, PAK2, PALLD, PALS1, PAM, PAM16, PAPOLA, PCDH17, PCDH9, PDCL3, PDE8A, PDIA6, PDLIM4, PEG10, PFN1, PGAM1, PGAP1, PGK1, PHLDA1, PIGF, PJA2, PKM, PLPP1, PLS3, PMF1, PMP22, PMPCB, PNPLA8, PPIB, PPM1G, PPME1, PPP1CB, PPP1R12A, PPP1R14B, PPP1R15A, PPP2R2A, PPP3CA, PPP4R2, PPT1, PRCP, PRDX4, PRDX6, PRKCB, PRKDC, PRMT1, PRRC2C, PSAP, PSMA5, PSMC1, PSMD12, PSMD2, PSMD7, PSMD8, PTMS, PTN, PTP4A2, PTPN12, PTPN13, PTPRE, PTS, PUF60, PUM3, PYGL, RAB13, RAB21, RAB22A, RAB31, RAB5C, RAB8B, RACK1, RANBP1, RAPH1, RASSF8, RBMX2, RCAN1, RCN2, RDH11, RDX, REC114, REXO2, REXO5, RFFL, RFX3, RGS6, RHOBTB3, RHOQ, RNF180, RO60, ROCK2, RPAIN, RPL13, RPL13A, RPL17, RPL18A, RPL22L1, RPL23A, RPL26, RPL26L1, RPL27, RPL27A, RPL28, RPL3, RPL31, RPL38, RPL4, RPLP0, RPS16, RPS17, RPS18, RPS19, RPS2, RPS20, RPS25, RPS27L, RPS6, RSRC2, RTN4, RUVBL1, RYR3, S100A10, SARAF, SCD, SCD5, SCFD1, SCG2, SCLT1, SDCBP, SEC11A, SELENOF, SELENON, SELENOS, SEMA4A, SEMA6D, SERBP1, SERPINE2, SGCB, SH3GLB1, SH3PXD2B, SHISA9, SIK3, SIPA1L1, SIPA1L2, SLC25A6, SLC38A1, SLC38A2, SLC39A7, SLC3A2, SLC41A2, SLC4A4, SLC7A11, SMAD1, SMARCA5, SMC5, SNRNP27, SNRPF, SNTG1, SPARC, SPART, SPATA13, SPATA6, SPATS2L, SPRED2, SPRY2, SPTAN1, SQLE, SQSTM1, SRI, SRSF3, SSPN, SSR3, SSR4, ST8SIA1, STAG1, STK40, STX12, SWAP70, SYNE1, SYTL2, TAGLN2, TAOK1, TARS2, TCERG1, TCF12, TEAD1, TEX14, TFAM, TIMP1, TLN1, TM7SF2, TMED2, TMEM106B, TMEM158, TMEM205, TMEM41B, TMSB4X, TMT1B, TNC, TNFAIP6, TNFRSF12A, TNIK, TOMM20, TPM4, TRIM24, TRIM44, TRIM9, TRIO, TSPAN5, TTYH3, TUBB, TUBB2A, TUBB2B, TUBB3, TXNDC12, TXNDC17, TXNL4A, UBC, UBE2N, UBE3A, UBL3, UCHL1, UGGT2, UQCC5, USP32, VAPA, VAV3, VCL, VDAC1, VEGFA, VIM, VMP1, WDFY2, WEE1, WWTR1, XRCC5, YAP1, YBX1, YBX3, YWHAQ, YWHAZ, ZDHHC14, ZFAND6, ZFYVE26, ZMAT3, ZNF106, ZSWIM6

Column: 41586_2026_10877_MOESM15_ESM.xlsx-18mo_-_APM-Unnamed_22
Genes (1826): A1BG, AACS, AAK1, AASDHPPT, ABCA3, ABCA5, ABCB1, ABHD18, ABHD6, ABI2, ABLIM3, ABR, ABRACL, ACBD3, ACBD6, ACOT7, ACP1, ACSL4, ACTL6B, ACTR10, ACTR2, ACTR3, ACVR1B, ACVR2A, ADAM19, ADAM23, ADAMTS19, ADAMTSL1, ADARB1, ADARB2, ADCY2, ADCYAP1, ADGRB1, ADGRL3, ADK, ADRM1, AFDN, AFF3, AFG3L2, AFTPH, AGPAT4, AGTPBP1, AJAP1, AK1, AK5, AKAP13, AKAP6, AKAP9, AKT3, ALCAM, ALDH1A2, ALG9, AMN1, AMOTL1, ANAPC5, ANK1, ANK3, ANKH, ANKRD11, ANKRD12, ANKRD28, ANKRD39, ANKRD46, ANO10, ANP32B, AP1B1, AP1S1, AP2A2, AP2B1, AP2M1, AP3S1, APLP2, APOO, APPL1, ARF1, ARF3, ARFGAP3, ARFGEF3, ARG2, ARHGAP20, ARHGAP44, ARHGDIA, ARHGDIG, ARHGEF7, ARHGEF9, ARID1A, ARID4A, ARK2C, ARL16, ARL2, ARL2BP, ARL4C, ARL4D, ARL6IP4, ARL6IP5, ARMC1, ARMCX3, ARPC1A, ARPC2, ARPC4, ARPC5, ARPC5L, ARPP19, ARPP21, ARRB2, ARSB, ASAP1, ASH1L, ASIC2, ASPHD1, ASTN2, ATAD1, ATAT1, ATCAY, ATF4, ATF7IP, ATL1, ATMIN, ATP13A2, ATP1A1, ATP1A3, ATP1B1, ATP1B3, ATP2B1, ATP2B2, ATP5F1C, ATP5F1D, ATP5IF1, ATP5MC1, ATP5MC3, ATP5MK, ATP6AP2, ATP6V0A1, ATP6V0B, ATP6V0C, ATP6V0D1, ATP6V0E2, ATP6V1A, ATP6V1B2, ATP6V1F, ATP6V1G2, ATP8A1, ATP8A2, ATP8B4, ATP9A, ATRN, ATRNL1, ATRX, ATXN10, ATXN2, ATXN2L, ATXN7L3B, AUH, AUTS2, AZIN1, B4GALT5, B4GALT6, B4GAT1, BABAM1, BACE1, BACH2, BAD, BAG1, BASP1, BBLN, BBS9, BCAP29, BCAS2, BCL11A, BCL11B, BCL2L1, BCL7A, BDNF, BDP1, BEGAIN, BEND6, BEX1, BEX2, BEX4, BEX5, BICDL1, BID, BIRC6, BLCAP, BLOC1S2, BLOC1S6, BLTP1, BLTP3B, BMERB1, BMP2, BMPER, BNIP3L, BOD1L1, BOLA3, BORCS8, BRAF, BRI3BP, BRIX1, BRSK1, BRWD1, BSCL2, BSN, BTBD1, BTBD10, BTBD8, BTG3, BTRC, BZW1, BZW2, C11orf58, C11orf96, C12orf57, C12orf76, C15orf61, C17orf58, C1orf21, C1orf52, C2orf69, C5orf24, C8orf33, C8orf34, CABP1, CACNA1A, CACNA1B, CACNA1C, CACNA1D, CACNA1E, CACNA2D3, CACNB4, CACYBP, CADPS, CALB2, CALCRL, CALM1, CALM3, CALN1, CALY, CAMK1, CAMK2B, CAMK2D, CAMK2N1, CAMK2N2, CAMK4, CAMLG, CAND1, CAPN7, CASD1, CASKIN1, CBX1, CBX3, CCDC112, CCDC136, CCDC186, CCDC25, CCDC50, CCDC6, CCDC85B, CCDC91, CCKBR, CCN3, CCNB1IP1, CCNI, CCNY, CCSAP, CCSER1, CCSER2, CCT2, CCT4, CCT5, CCT6A, CCT8, CD200, CD24, CD47, CDC27, CDC34, CDC37L1, CDC40, CDC42, CDC42EP3, CDH10, CDH13, CDH18, CDK14, CDK5, CDK5R1, CDK5R2, CDKL5, CDKN2D, CDV3, CELF2, CELF3, CELF4, CELF5, CENPV, CEP15, CEP170, CFAP36, CGREF1, CHCHD6, CHD5, CHGA, CHGB, CHML, CHORDC1, CHRM2, CHST2, CHTOP, CIAO1, CIAO2B, CIB2, CISD1, CISD2, CITED1, CITED2, CKMT1A, CLASP2, CLCN4, CLEC2L, CLGN, CLIC4, CLIP3, CLMP, CLSTN1, CLSTN2, CLSTN3, CLTA, CLTB, CLTC, CLVS1, CMAS, CMIP, CMPK1, CMSS1, CNIH2, CNIH3, CNNM1, CNOT4, CNOT7, CNR1, CNRIP1, CNTN1, CNTN4, CNTNAP4, COA1, COA3, COMMD7, COMTD1, COP1, COPS2, COPS3, COPS4, COPS6, CORO1C, COX16, COX19, COX5A, COX6A1, COX7A2, COX7A2L, CPD, CPE, CPEB3, CPLX1, CRACDL, CRBN, CREG2, CRMP1, CSDE1, CSGALNACT2, CSMD1, CSMD2, CSNK1A1, CSNK1E, CSNK1G3, CSRNP3, CSTPP1, CTCF, CTTN, CTTNBP2, CTTNBP2NL, CUL3, CUL5, CXADR, CYCS, CYFIP2, CYRIA, CYRIB, DAAM1, DAB1, DACT3, DCAF10, DCAF7, DCC, DCK, DCLK1, DCTN2, DCTN3, DCUN1D1, DCX, DDIT3, DDX24, DDX46, DEF8, DENR, DGKE, DGKI, DGKZ, DGUOK, DHX36, DIRAS1, DIRAS2, DISP2, DIXDC1, DLG1, DLGAP1, DLGAP2, DLGAP4, DLL3, DMD, DNAH14, DNAJA2, DNAJB14, DNAJB6, DNAJC12, DNAJC19, DNAJC5, DNAJC6, DNAJC8, DNM1, DNM1L, DNM3, DNMT3A, DOCK3, DOCK9, DOK6, DOP1A, DPYSL2, DPYSL5, DRAP1, DSCAM, DSCAML1, DSTN, DTD1, DUSP1, DUSP12, DUSP26, DUSP28, DUSP4, DUSP5, DUSP8, DYNC1H1, DYNC1I1, DYNC1I2, DYNC1LI1, DYNC1LI2, DYNLRB1, DYNLT2B, DYNLT3, DZIP3, EBP, ECPAS, ECSIT, EEIG2, EFNA5, EFR3B, EI24, EID2, EIF1, EIF1AX, EIF1B, EIF2AK3, EIF2S2, EIF4A2, EIF4E, EIF4EBP1, EIF4G2, EIF5, EIF5A, ELAVL2, ELAVL3, ELAVL4, ELMO1, ELMOD1, ELOC, ELOVL6, EMC4, EML5, EML6, EMSY, ENAH, ENC1, ENDOG, ENO2, ENOPH1, ENOX1, ENSA, ENTREP2, EPC1, EPCAM, EPHA5, EPHB6, EPRS1, EPS15, ERC1, ERC2, ERLEC1, ERO1A, ERP29, ESF1, ESYT2, ETS2, ETV1, EVL, EXOC6, EXOC6B, EXOSC6, EXT1, F12, FABP3, FAF1, FAM110B, FAM131A, FAM13B, FAM169A, FAM171B, FAM174A, FAM177A1, FAM204A, FAM20A, FAM20B, FAM216A, FAM241B, FAM89B, FAR1, FARSA, FBLL1, FBXL14, FBXL16, FBXL17, FBXL2, FBXO2, FBXO21, FBXO33, FBXO7, FBXO9, FBXW7, FCHSD2, FDX2, FGF1, FGF12, FGF9, FILIP1L, FKBP1A, FKBP1B, FKBP3, FLRT2, FMNL2, FNBP1L, FNDC3A, FOSL2, FOXG1, FOXN3, FRA10AC1, FRG1, FRMD4A, FRMD5, FRMPD4, FRRS1L, FSD1, FSTL4, FTL, FYRD1, FYTTD1, G3BP2, GABARAPL1, GABBR2, GABRA5, GABRB2, GABRB3, GABRG2, GADD45G, GADD45GIP1, GALNT13, GALNT14, GALNT17, GALNT9, GAP43, GAPVD1, GAS7, GATAD2B, GCHFR, GDA, GDAP1, GDAP1L1, GFOD1, GFPT1, GFRA2, GGCT, GGNBP2, GIGYF2, GLCE, GLRB, GLRX2, GLRX5, GMDS, GNAI1, GNAO1, GNAQ, GNAZ, GNB1, GNB5, GNG2, GNG3, GNG4, GOLGA7B, GOT1, GOT2, GPAA1, GPN3, GPR158, GPR22, GPRASP2, GPRIN1, GRAMD1B, GRB2, GRIA2, GRID1, GRIK3, GRIN2A, GRIN2B, GRINA, GRIP1, GRK3, GRM5, GRM8, GSK3A, GSK3B, GSPT1, GSTA4, GSTO1, GTF2I, GTF2IRD1, GTF3A, GUCY1A2, H1-10, H4C3, HABP4, HACD2, HAGH, HAX1, HBQ1, HBS1L, HCFC1R1, HDAC5, HDAC9, HDDC2, HDGFL3, HDIP1, HECA, HECTD1, HECTD2, HECTD4, HECW1, HECW2, HERC1, HERC3, HES4, HGSNAT, HIKESHI, HINT1, HIP1, HIVEP3, HK1, HMGA1, HMGB3, HMOX2, HNRNPA0, HNRNPA3, HNRNPU, HOMER1, HOOK1, HOOK2, HPCAL4, HPRT1, HRAS, HRH2, HS3ST2, HS3ST4, HS6ST3, HSF2, HSP90AA1, HSP90AB1, HSPA4, HSPA8, HSPH1, HTR2A, HTRA2, IARS1, ICA1, ICA1L, IDH3A, IDS, IER3, IFNGR2, IFRD1, IGBP1, IGF2BP2, IGFBP6, IGSF21, ILF2, IMP3, INA, INAFM1, INPP5F, INSR, INTS7, IP6K2, IQCJ-SCHIP1, IQSEC1, IREB2, IRF2BPL, IRGQ, IRS2, ISCA1, ISCU, ITFG1, ITGB1BP1, ITSN1, ITSN2, JAKMIP2, JPT1, JTB, JUND, KALRN, KANSL1, KAT6A, KATNBL1, KCMF1, KCNB1, KCNB2, KCNC1, KCND3, KCNG1, KCNH1, KCNIP1, KCNJ3, KCNJ6, KCNK1, KCNK12, KCNMA1, KCNMB4, KCNQ3, KHDRBS2, KHDRBS3, KIAA0408, KIAA0513, KIAA0930, KIAA1217, KIAA1549, KIAA1549L, KIAA1671, KIDINS220, KIF1A, KIF1B, KIF21B, KIF2A, KIF3A, KIF3C, KIF5A, KIF5C, KIFAP3, KIRREL3, KLC1, KLF6, KLHDC2, KLHL2, KLHL20, KLHL29, KLHL42, KLHL8, KMT2A, KPNA1, KPNA4, KPNA5, KRAS, L1CAM, LAGE3, LARGE1, LARP1, LARP1B, LARP6, LBH, LCOR, LDLRAD4, LDOC1, LEPROTL1, LHFPL4, LIN28B, LIN7A, LIN7B, LIN7C, LINGO1, LMBRD1, LMO3, LMO4, LMO7, LMTK2, LNPK, LONRF2, LPGAT1, LPIN1, LRCH1, LRFN2, LRP1B, LRRC40, LRRC47, LRRC49, LRRC7, LRRFIP1, LRRFIP2, LSM1, LSM10, LUC7L2, LY6H, LYPD1, LYPLA1, LYRM9, MACO1, MACROD2, MACROH2A1, MAGEH1, MAL2, MAML3, MAMLD1, MAN1A2, MAP1A, MAP1B, MAP1LC3A, MAP1LC3B, MAP2, MAP2K1, MAP2K2, MAP2K4, MAP3K2, MAP3K9, MAP4K5, MAP7D1, MAP7D2, MAPK6, MAPK8, MAPK8IP1, MAPK8IP2, MAPK9, MAPRE2, MAPRE3, MAPT, MARCHF1, MARCHF3, MARCHF6, MARCHF9, MARK3, MAST1, MAZ, MBP, MCF2L, MCFD2, MDGA2, MDH1, MDH2, ME2, MEAF6, MED10, MED13L, MEF2A, MEF2C, MEIKIN, MESP1, METTL26, METTL5, MGAT5, MGLL, MGST3, MIA3, MICAL2, MICAL3, MICOS10, MICU3, MIEN1, MIGA1, MINDY2, MLF2, MLLT11, MMD, MMP10, MMP3, MOAP1, MOB4, MORF4L1, MORF4L2, MPC2, MPHOSPH8, MPP7, MRFAP1, MRPL20, MRPL21, MRPL33, MRPL34, MRPL42, MRPL55, MRPS21, MRPS24, MRPS35, MRTFA, MRTFB, MSANTD3, MSL1, MTCH1, MTCL3, MTDH, MTHFD2, MTMR12, MTMR7, MTMR9, MTPN, MTRFR, MTSS1, MTURN, MTUS2, MTX2, MXD1, MYCBP2, MYEF2, MYG1, MYL12B, MYL6B, MYO5A, MYRIP, MYT1L, MZT2A, N4BP2, NAA15, NAA20, NAA38, NAA50, NAE1, NALF1, NAP1L1, NAP1L2, NAP1L3, NAP1L5, NAPB, NAPG, NARS1, NBDY, NBEA, NBL1, NCAM1, NCK1, NCKAP1, NCOA7, NCOR1, NCOR2, NCS1, NDFIP1, NDFIP2, NDN, NDRG3, NDRG4, NDUFA12, NDUFA5, NDUFA8, NDUFAB1, NDUFAF2, NDUFAF3, NDUFAF4, NDUFAF5, NDUFB10, NDUFB6, NDUFB8, NDUFS5, NDUFV2, NDUFV3, NECAB2, NECAP1, NEDD4L, NEFL, NEFM, NEGR1, NELFE, NELL2, NETO2, NEUROD2, NEUROD6, NFAT5, NFIB, NFU1, NGEF, NGRN, NIN, NIPA1, NIPA2, NKAIN2, NLGN4X, NMB, NME1, NME3, NME7, NMNAT2, NNAT, NOL4L, NOP10, NPAS2, NPAS4, NPDC1, NPEPPS, NPTN, NPTX1, NR4A2, NRBF2, NREP, NRG3, NRIP3, NRN1, NRSN1, NRXN3, NSD2, NSD3, NSF, NSG1, NSG2, NSMCE3, NT5C3A, NT5C3B, NUDT14, NUDT4, OAZ1, OAZ2, OCIAD1, OCIAD2, ODF2L, OLA1, OLFM1, OLFM3, OPCML, OPN3, OPTN, ORC2, ORC4, ORMDL1, OSBP2, OSBPL8, OSTM1, OSTN, OTUD7A, OXCT1, OXR1, P4HA3, PA2G4, PABIR2, PABPN1, PAFAH1B1, PAFAH1B2, PAFAH1B3, PAIP1, PAK1, PAK3, PAK5, PAK6, PALM2AKAP2, PAM, PAM16, PANK3, PAPOLA, PATJ, PAXX, PBRM1, PCDH11X, PCDH11Y, PCDH17, PCDH7, PCDH9, PCGF3, PCLO, PCMT1, PCMTD1, PCNP, PCNX1, PCNX2, PCNX4, PCP4, PCSK1, PCSK1N, PCSK2, PDAP1, PDCD5, PDCD6IP, PDE1A, PDE1C, PDE2A, PDE4A, PDE4D, PDE4DIP, PDE5A, PDE8B, PDGFA, PDLIM1, PDP1, PDXK, PDXP, PDYN, PFDN1, PFDN2, PFDN4, PFKP, PGAM1, PGAP1, PGAP4, PGM2L1, PGP, PGRMC1, PHACTR1, PHACTR3, PHF14, PHF24, PHTF2, PHYHIP, PI4KA, PICALM, PIGL, PIK3C2G, PIM3, PIN1, PIP4P1, PIP5K1C, PITHD1, PJA2, PKD2, PKIA, PKIB, PLAA, PLCB1, PLCL2, PLCXD3, PLD3, PLEKHA1, PLEKHA3, PLEKHA5, PLEKHB2, PLK2, PLPPR1, PLPPR4, PLPPR5, PLS1, PLXNA2, PNMA1, PNMA2, PNO1, PODXL2, POLR1D, POLR2I, POLR2K, POLR3K, POP7, POU2F2, PPA1, PPFIA1, PPFIA2, PPFIA3, PPID, PPIG, PPM1E, PPM1G, PPM1L, PPME1, PPP1CB, PPP1R13B, PPP1R15A, PPP1R1A, PPP1R2, PPP2CA, PPP2R2A, PPP2R2C, PPP2R2D, PPP2R5B, PPP2R5E, PPP3CA, PPP3CB, PPP3R1, PREPL, PRICKLE1, PRICKLE2, PRKAB2, PRKACB, PRKAG2, PRKAR1A, PRKAR1B, PRKAR2A, PRKAR2B, PRKCB, PRKCE, PRKCI, PRKCZ, PRKRA, PRPF6, PRRC2C, PSMA1, PSMA6, PSMA7, PSMB6, PSMC1, PSMD1, PSMD11, PSMD12, PSMD14, PSMD7, PSMD8, PTBP2, PTEN, PTGES3, PTK2, PTMA, PTMS, PTP4A2, PTPN11, PTPN4, PTPN5, PTPRD, PTPRN, PTPRN2, PTPRO, PTPRR, PTPRS, PTPRT, PTS, R3HCC1, R3HDM1, R3HDM2, RAB11FIP3, RAB11FIP4, RAB14, RAB15, RAB18, RAB1A, RAB21, RAB2A, RAB33A, RAB39B, RAB3A, RAB3B, RAB3IP, RAB6A, RAB6B, RAB9B, RABEP1, RABGAP1, RABGAP1L, RABGEF1, RAC3, RAD23A, RAD23B, RALA, RALGAPA1, RALGPS2, RALYL, RAN, RANBP17, RANBP2, RAP1B, RAP1GAP2, RAP1GDS1, RAPGEF1, RAPGEF2, RAPGEF6, RASA2, RASAL2, RASGRF1, RASL10A, RASSF8, RBFOX1, RBFOX2, RBM6, RBM8A, RBP4, RC3H1, RC3H2, RCAN1, RCAN2, RCN2, REEP1, REL, RELCH, RELL2, RERG, RETREG2, RFC1, RFK, RFX7, RGS10, RGS17, RGS7, RGS7BP, RHEB, RHOB, RHOT1, RIC3, RIMBP2, RIMS1, RIMS2, RIOK1, RIOK3, RMND5A, RNASEK, RNF10, RNF11, RNF111, RNF145, RNF182, RNF187, RNF7, RNGTT, RNMT, RP9, RPAIN, RPAP2, RPL7L1, RPN1, RPP21, RPRD1A, RPRD2, RPRML, RPS19BP1, RPS6KA3, RPS6KL1, RPUSD3, RRAGB, RRP1B, RRP36, RSF1, RSL1D1, RSL24D1, RSPH14, RTF1, RTL8A, RTL8C, RTN1, RTN2, RTN3, RTN4, RTN4RL2, RUBCN, RUFY2, RUNDC3B, RWDD1, RYR2, SAFB, SAMD12, SAMD3, SARAF, SATB1, SATB2, SBDS, SCAI, SCAMP1, SCAMP5, SCAND1, SCG2, SCG3, SCG5, SCMH1, SCN2A, SCN3A, SCN3B, SCN8A, SCOC, SCRN1, SCUBE1, SDK1, SEC11C, SEC23A, SEC61A2, SEL1L3, SELENOH, SELENOI, SELENOM, SELENOS, SEMA3C, SEMA4C, SEMA6D, SENP5, SENP6, SENP7, SEPTIN3, SEPTIN4, SERBP1, SERGEF, SERINC1, SERINC3, SERP2, SERPINI1, SESTD1, SET, SEZ6, SEZ6L2, SFXN1, SGCZ, SGSM1, SGTB, SH3BGRL3, SH3BP5, SH3GL2, SH3GL3, SH3KBP1, SH3RF3, SHANK2, SHC3, SHC4, SHISA8, SHISA9, SHTN1, SLA, SLC12A5, SLC12A6, SLC17A7, SLC22A17, SLC24A2, SLC25A22, SLC25A36, SLC25A4, SLC25A51, SLC2A13, SLC30A9, SLC35F3, SLC35F6, SLC36A4, SLC38A2, SLC3A1, SLC41A2, SLC4A10, SLC4A8, SLC5A3, SLC6A17, SLC71A2, SLC7A14, SLC7A5, SLC8A1, SLC8A3, SLCO3A1, SLIT1, SLITRK4, SLITRK5, SLK, SLTM, SMAP1, SMAP2, SMARCD3, SMARCE1, SMDT1, SMIM10L1, SMIM13, SMIM29, SMIM43, SMPD3, SMS, SMYD3, SNAP25, SNAP91, SNCA, SNCB, SNN, SNRPA1, SNRPN, SNU13, SNX10, SNX4, SOBP, SORBS2, SORCS1, SORCS3, SOS1, SOS2, SOX11, SOX4, SPHKAP, SPIN1, SPINT2, SPIRE1, SPNS2, SPOCK1, SPP1, SPPL3, SPRED2, SPRY2, SPRYD3, SPRYD7, SPTBN1, SPTBN2, SPTBN4, SRCIN1, SRGAP2B, SRGAP3, SRP19, SRPK1, SRPK2, SRRM3, SRRM4, SRSF9, SSBP2, SSBP3, SSH2, SSNA1, SSR2, SSU72, ST6GAL2, STAC, STAC2, STAM, STAM2, STAU2, STK25, STMN1, STMN2, STMN3, STMN4, STOX2, STRAP, STRBP, STRN, STT3B, STX1A, STX1B, STX3, STX7, STXBP1, STXBP5, SUB1, SUCLA2, SUCLG1, SUDS3, SULT4A1, SUMO1, SUMO3, SUN1, SUPT16H, SUPT3H, SURF2, SV2A, SV2B, SVOP, SYBU, SYN1, SYN2, SYN3, SYNE1, SYNGAP1, SYNGR3, SYNJ1, SYP, SYT1, SYT11, SYT13, SYT14, SYT16, SYT4, SYT5, SYT7, TACC2, TAF9, TAGLN3, TANC2, TAOK1, TARS3, TAX1BP1, TBC1D30, TBC1D9, TBR1, TCAF1, TCEAL2, TCEAL4, TCEAL5, TCEAL7, TCF25, TDG, TENM1, TENM3, TERF2, TERF2IP, TET3, THOC7, THUMPD2, THY1, TIMCC, TIMM17A, TIMM17B, TIMP2, TIMP3, TIPRL, TLCD3B, TLE5, TLN1, TM2D3, TM6SF1, TM9SF2, TM9SF3, TMCC3, TMED2, TMED3, TMEFF1, TMEM120B, TMEM130, TMEM132B, TMEM14A, TMEM160, TMEM163, TMEM178A, TMEM178B, TMEM183A, TMEM233, TMEM263, TMEM35A, TMEM59L, TMEM9, TMOD2, TMOD3, TMSB10, TMSB4X, TMX4, TNFRSF12A, TNFRSF21, TNKS2, TNNT1, TNPO1, TNR, TOMM20, TOMM70, TOP2B, TOP6BL, TOX, TP53BP1, TP53I11, TP53RK, TPD52L1, TPI1, TPK1, TPM1, TPM3, TPM4, TRA2B, TRAPPC1, TRAPPC2, TRAPPC3, TRAPPC4, TRAPPC5, TRAPPC9, TRHDE, TRIM2, TRIM33, TRMT10C, TRMT6, TRMT9B, TRNAU1AP, TRPT1, TSC22D1, TSC22D2, TSC22D3, TSHZ3, TSPAN13, TSPAN5, TSPAN7, TSPYL1, TSPYL2, TSPYL4, TSTD1, TTBK1, TTC19, TTC3, TTC39C, TTC9, TTC9B, TTL, TTLL11, TTLL7, TUB, TUBA4A, TUBB, TUBB2A, TUBB3, TUBB4A, TUSC2, TUSC3, TXN, TXNDC16, TXNL1, TXNL4A, U2SURP, UBA2, UBALD2, UBE2B, UBE2D2, UBE2E2, UBE2E3, UBE2F, UBE2H, UBE2K, UBE2M, UBE2N, UBE2O, UBE2R2, UBE2V2, UBE2W, UBE3A, UBLCP1, UBQLN1, UBR3, UBR4, UBXN4, UCHL1, UCHL3, UCHL5, UGCG, UNC13A, UNC13B, UNC79, UPF3A, UQCC6, UQCRFS1, UQCRH, USP11, USP14, USP15, USP22, USP33, USP34, USP47, USP53, UTP11, VAMP2, VAMP4, VAPA, VCP, VDAC1, VDAC2, VDAC3, VEZT, VGF, VMP1, VOPP1, VPS13C, VPS29, VPS35, VPS36, VPS54, VPS8, VSNL1, VTA1, VTI1B, VXN, WAC, WASF1, WASF3, WASHC3, WDR7, WDR82, WNK1, WSB2, XIAP, XKR4, XKR6, XPO1, XPR1, XRCC5, XTBD1, YAF2, YBX1, YIPF2, YPEL2, YPEL3, YPEL5, YTHDF2, YWHAB, YWHAG, YWHAH, YWHAZ, YY1, ZBTB35, ZBTB44, ZC2HC1A, ZC3H13, ZC3H15, ZC3H6, ZCCHC12, ZCCHC17, ZCCHC2, ZCCHC7, ZCRB1, ZDBF2, ZDHHC13, ZDHHC14, ZDHHC16, ZDHHC17, ZDHHC18, ZFAND5, ZFP90, ZFP91, ZFPM1, ZFTA, ZMYM2, ZNF146, ZNF148, ZNF25, ZNF292, ZNF32, ZNF33A, ZNF385D, ZNF451, ZNF483, ZNF565, ZNF580, ZNF583, ZNF609, ZNF713, ZNF721, ZNF821, ZNHIT3, ZNRF1, ZYG11B
